Source: Rummagene, which extracts columns of genes from supplementary tables. Genes are given as human symbols even where the study used another organism, and not in the table's order.

Genes (5): PLEKHM1, HMX1, USE1, TWF1, RLN2
Column: sciadv.abn5709_sm.pdf-51-Well
Caption: Figs. S1 to S18Tables S1 to S7Legends for movies S1 to S5Legend for Data S1References  Click here for additional data file

Paper: PMC10337908
